Paper: PMC9122932 (part 14 of 23)
Gene lists read by software from the paper's tables and supplementary files (Rummagene). Names were converted to human gene symbols, whatever the organism studied; row order is not kept.

Column: 41598_2022_12610_MOESM2_ESM.xlsx-Supplementary_Table_S11-Unnamed_54
Caption: of patients in the BKT cohort are shown in Table 1 and Supplementary Table **S1**  Supplementary Tables
Genes (41): YWHAH, HSF1, ALKBH7, CD27, SLC39A10, BAK1, TOPORS, FOXO3, CASP4, LYN, PLEKHF1, THBS1, MAVS, APPL1, PAX8, SKIL, RRN3, PLCG1, CASP9, TNFSF10, CCL5, EDA2R, NOS3, FBXW7, TREM2, HYOU1, ERN1, SPHK1, USP47, FYN, AGT, LTBR, CD160, LCK, ICAM1, NONO, JAK2, ADORA2A, HSPB1, NOC2L, TP53

Column: 41598_2022_12610_MOESM2_ESM.xlsx-Supplementary_Table_S11-Unnamed_55
Caption: of patients in the BKT cohort are shown in Table 1 and Supplementary Table **S1**  Supplementary Tables
Genes (37): TAX1BP1, SERPINE1, HSPB1, MAPK7, P4HB, G6PD, ZC3H12A, GATA1, ING2, BMP4, FADD, SPOP, IGF1, CDK5R1, PRKCI, PAX8, JUN, POMC, GDF11, TNF, BMP5, PTPN11, YWHAZ, PSME4, RNF183, TMEM161A, FNIP1, YBX3, LGALS9, PRKDC, AGTR2, ATG7, CAPN10, RTKN2, RPL11, PTEN, BAX

Column: 41598_2022_12610_MOESM2_ESM.xlsx-Supplementary_Table_S11-Unnamed_56
Caption: of patients in the BKT cohort are shown in Table 1 and Supplementary Table **S1**  Supplementary Tables
Genes (42): LAMTOR5, ZNF205, ZC3HC1, CAV1, DRAXIN, ARRB2, NACC2, MEF2C, FAS, CPNE1, GATA4, PAK2, RPL26, CAMK2A, BMPR1B, CHEK2, CD74, CHCHD10, IFNG, USP47, INS, E2F1, NCK2, GPAM, ACKR3, DDIAS, AXL, PTPRC, PRKN, SPRY2, SIRT1, MAPK7, GDNF, NLRC4, PSAP, PCSK9, UBE2M, TMEM117, BTK, TNFRSF10B, TNFAIP3, CFLAR

Column: 41598_2022_12610_MOESM2_ESM.xlsx-Supplementary_Table_S11-Unnamed_57
Caption: of patients in the BKT cohort are shown in Table 1 and Supplementary Table **S1**  Supplementary Tables
Genes (41): NCK2, CD248, PTPRJ, SELENOS, PF4, MEAK7, TNFRSF13B, AATF, FBH1, SCG2, IFNGR1, MDK, ROBO1, PDX1, AIFM1, MYOCD, MUL1, GABRA5, IL1A, H2BC11, CDKN1A, TP53, CAMK2D, AGR2, TNFRSF10A, RIPK1, PAWR, RPS7, FHIT, AKAP13, MMP9, LTBR, FLCN, KITLG, PAM16, SLC46A2, BEX3, KRAS, CRH, SP100, BAD

Column: 41598_2022_12610_MOESM2_ESM.xlsx-Supplementary_Table_S11-Unnamed_58
Caption: of patients in the BKT cohort are shown in Table 1 and Supplementary Table **S1**  Supplementary Tables
Genes (40): RTL10, CAPN2, CTTN, CAV1, RAMP2, MAP3K5, PDE8A, WNT5A, GABRB2, FNIP2, OTULIN, MIF, BAD, SELENOK, TNIP2, PHIP, RHOA, HDAC4, HTATIP2, BDKRB2, FADD, LCK, BAX, NDUFS1, HAND2, SNW1, IGF1, BRCA1, CRIP1, GCLC, SYVN1, GDNF, XKR8, PELI3, DDX20, IL1B, CFLAR, MAPK7, PYCR1, S100A8

Column: 41598_2022_12610_MOESM2_ESM.xlsx-Supplementary_Table_S11-Unnamed_59
Caption: of patients in the BKT cohort are shown in Table 1 and Supplementary Table **S1**  Supplementary Tables
Genes (39): CFLAR, GCLM, TRIM32, USP28, RAG1, RBCK1, ENO1, NDNF, BIRC7, TNFRSF10B, GFRAL, STK3, GABRB3, ACKR3, S100A9, FAIM, CAMK2A, CCL3, ARHGEF2, PTGIS, NFKBIA, REST, APP, ADIPOQ, PTPN6, NPNT, PERP, PARP1, PRKRA, NMT1, EGLN3, PRELID1, CDC34, FASLG, P2RX7, RAMP3, BAG3, NEUROD1, GSKIP

Column: 41598_2022_12610_MOESM2_ESM.xlsx-Supplementary_Table_S11-Unnamed_60
Caption: of patients in the BKT cohort are shown in Table 1 and Supplementary Table **S1**  Supplementary Tables
Genes (39): CSF2, BECN1, ATP2A1, SPATA2, NFE2L2, CDC42, PTGS2, FZD9, GCLC, KDM1A, SGMS1, SORT1, GAPDH, PARK7, LILRA5, CDKN1B, TAOK1, HTRA2, COL18A1, BAK1, DOCK8, BRSK2, STRADB, ARHGEF2, SFPQ, PDK1, CCL19, STK4, MYOCD, BID, TNFRSF11B, AEN, STAMBP, LIG4, IL7, EPO, CACTIN, BCL6, PDCD1

Column: 41598_2022_12610_MOESM2_ESM.xlsx-Supplementary_Table_S11-Unnamed_61
Caption: of patients in the BKT cohort are shown in Table 1 and Supplementary Table **S1**  Supplementary Tables
Genes (37): CLIP3, STX4, MARCHF7, NET1, BAX, IVNS1ABP, NLRP3, CCL2, AKT1, NSMF, CSNK2A1, SNCA, AKR1C3, MAPK7, IL4, NOD2, CREB3L1, PRKN, BMF, OPA1, NR1H4, HAND2, INHBA, STK26, LRP1, PPP1R13B, PIK3CB, ZC3H8, CASP8, PINK1, CD14, RARA, CCL5, GCLM, CCAR2, PTPN1, BLOC1S2

Column: 41598_2022_12610_MOESM2_ESM.xlsx-Supplementary_Table_S11-Unnamed_62
Caption: of patients in the BKT cohort are shown in Table 1 and Supplementary Table **S1**  Supplementary Tables
Genes (35): BAX, GPER1, SPATA2, CLDN18, DNASE2B, KRIT1, CSNK2A2, AIFM1, RRP8, NFKBID, CCAR2, HTRA2, SERPINE1, PNMA5, PYDC1, PDPN, TRIM27, NHERF1, IFIH1, IL10, SIGMAR1, ECSCR, GATA3, THBS1, BAG3, EYA4, TP63, PML, BOK, SOD1, PRKN, MAP2K5, ITGA6, PIK3CD, CCL19

Column: 41598_2022_12610_MOESM2_ESM.xlsx-Supplementary_Table_S11-Unnamed_63
Caption: of patients in the BKT cohort are shown in Table 1 and Supplementary Table **S1**  Supplementary Tables
Genes (35): SIRT1, CARD9, SMAD3, BCLAF1, TIMP3, TNFRSF12A, RAD9A, ANGPTL4, AR, TMC8, EIF2AK3, CLU, IL12B, SFRP4, FGF20, GNAI2, RHOT2, TNF, SAP18, BCL2L1, EYA1, CFL1, BRCA2, CCL21, PAK5, BCL3, GAS6, BCL2, MKNK2, SEMA5A, FIS1, OXR1, PIP, SOD2, HSH2D

Column: 41598_2022_12610_MOESM2_ESM.xlsx-Supplementary_Table_S11-Unnamed_64
Caption: of patients in the BKT cohort are shown in Table 1 and Supplementary Table **S1**  Supplementary Tables
Genes (34): HIP1R, STK11, TRAF2, DAPK2, BCL2, GNAI3, PAM16, EYA2, CXCL12, PIAS4, BCL2L1, ITGAV, GPX1, CD40, ISL1, LRRK2, ARRB1, FBXW7, BIRC6, CX3CL1, YME1L1, SRSF6, CLEC7A, CDKN2A, TLR4, LMBR1L, FAM162A, TNF, TICAM1, RFPL1, MAL, GATA3, IRS2, HERPUD1

Column: 41598_2022_12610_MOESM2_ESM.xlsx-Supplementary_Table_S11-Unnamed_65
Caption: of patients in the BKT cohort are shown in Table 1 and Supplementary Table **S1**  Supplementary Tables
Genes (35): BMF, ARRB2, VSIR, BCL2A1, RIPK1, EYA3, RPS3, TRIAP1, NOD2, GPX1, JAK2, MAGEA3, PDPK1, PHLDA3, SH3RF1, CD40LG, PRKCD, FGD4, MAEA, CTH, GBA1, PYCARD, TNFAIP3, GFRAL, BCL2L2, RNF31, TP53, SPN, BOK, MCL1, NUPR1, VCP, AXL, CHL1, TAF9

Column: 41598_2022_12610_MOESM2_ESM.xlsx-Supplementary_Table_S11-Unnamed_66
Caption: of patients in the BKT cohort are shown in Table 1 and Supplementary Table **S1**  Supplementary Tables
Genes (35): BMP4, GDNF, TP53, ARRB1, MAPK7, BDKRB2, SELENOS, XDH, GBP1, PPP1R15A, MAG, TMEM14A, SYK, UNC5B, SERPINB13, TNFRSF1A, BCL2L1, FADD, CTNNA1, STPG1, NES, PLAUR, PDIA3, RAF1, TNFRSF19, ZFP36L1, MCL1, ARG2, PAK4, DCUN1D3, MMP9, ILRUN, TSC1, LGALS3, CIDEC

Column: 41598_2022_12610_MOESM2_ESM.xlsx-Supplementary_Table_S11-Unnamed_67
Caption: of patients in the BKT cohort are shown in Table 1 and Supplementary Table **S1**  Supplementary Tables
Genes (34): SLAMF1, PKN1, PMAIP1, GRINA, BID, BCL2, CTNNB1, MDM2, TP53BP2, PRODH, ADAR, CNR1, FOXB1, THBS1, BCL2L2, LMNA, BCL10, PIK3CG, LBP, GBP2, RTKN2, PLK2, GSK3A, NMNAT1, ABL1, TXN, ARRB2, ATP5IF1, MUL1, MDK, PSMA1, ADAM17, MSX1, TRAF2

Column: 41598_2022_12610_MOESM2_ESM.xlsx-Supplementary_Table_S11-Unnamed_68
Caption: of patients in the BKT cohort are shown in Table 1 and Supplementary Table **S1**  Supplementary Tables
Genes (34): BPI, BTK, PLCG1, CXCL12, BNIP1, TLR1, BCL3, WNT1, TP73, ZSWIM2, MECP2, KATNB1, IFI6, PSMA2, MIF, ATF3, ZMYND11, ARHGEF19, KHDC1, TCF7L2, DNAJA3, GBP3, MDK, RELA, PSAP, LEP, DDIAS, PRKCQ, SLC25A5, GSK3B, TNFRSF21, LTBR, RNF34, SLC35F6

Column: 41598_2022_12610_MOESM2_ESM.xlsx-Supplementary_Table_S11-Unnamed_69
Caption: of patients in the BKT cohort are shown in Table 1 and Supplementary Table **S1**  Supplementary Tables
Genes (32): CASP1, GCH1, PRKCI, ZNF385B, BOK, GCLC, MMP9, NCK1, COL4A3, TSPO, GSTP1, NR4A3, UBB, RPL26, FGA, PSMA3, LANCL1, MEF2C, MAP3K5, CASP8, SGMS1, ZNF268, LGALS9, DIABLO, FIGNL1, LGALS14, TCP1, BCL2L1, AVP, CD3G, TEK, TLR2

Column: 41598_2022_12610_MOESM2_ESM.xlsx-Supplementary_Table_S11-Unnamed_70
Caption: of patients in the BKT cohort are shown in Table 1 and Supplementary Table **S1**  Supplementary Tables
Genes (32): MSX1, MAPK7, FOXL2, PPP2CB, RPS6KB1, CTSH, FZD1, TLR4, LILRB1, ACVR1C, PTTG1IP, CASP4, HTT, ITPRIP, SLC39A10, CDKN2D, SFRP2, FGB, LPL, RPS3, CITED1, PSMA4, NF1, AURKB, ZNF385A, TP53, TLR3, KAT2A, TBC1D24, ATF4, TERT, GCLM

Column: 41598_2022_12610_MOESM2_ESM.xlsx-Supplementary_Table_S11-Unnamed_71
Caption: of patients in the BKT cohort are shown in Table 1 and Supplementary Table **S1**  Supplementary Tables
Genes (34): TLR6, TLR4, BID, RHOT1, SCRT2, MEAK7, GGT1, CD248, HDAC1, MARCHF7, HGF, TMEM109, CX3CR1, NOC2L, CASP5, THBS1, MSH2, LTF, NFE2L2, PSMA5, FGF10, PTEN, TOX3, TOP2A, MUC1, ADM, NFATC4, WNT5A, CD27, CX3CL1, NME5, MAL, PPARGC1A, TNFAIP3

Column: 41598_2022_12610_MOESM2_ESM.xlsx-Supplementary_Table_S11-Unnamed_72
Caption: of patients in the BKT cohort are shown in Table 1 and Supplementary Table **S1**  Supplementary Tables
Genes (31): BAD, HMGB2, PSMA6, TIA1, MT1F, BAG6, HGF, CASP8, PYCR1, CITED2, CXCL12, NCK1, ANGPT1, TWIST1, PPP3CC, PDE1A, GPAM, BIRC7, FNIP1, NKX3-1, MALT1, ANKRD2, JMY, FGFR1, RIPK1, TP53, TMBIM1, PINK1, MCL1, MADD, DAB2IP

Column: 41598_2022_12610_MOESM2_ESM.xlsx-Supplementary_Table_S11-Unnamed_73
Caption: of patients in the BKT cohort are shown in Table 1 and Supplementary Table **S1**  Supplementary Tables
Genes (32): CYLD, GGT5, ATAD5, SNAI2, ZC3H12A, CCR2, PPP3R1, FGG, GRID2, TNF, BCL2, PEA15, HIF1A, ATF3, HMOX1, NUPR1, SFRP2, TP53BP2, CASP9, PDPK1, CD74, PRDX3, MT3, PSMA7, SYCP2, NR4A3, NDUFS3, BAK1, ADORA1, MOAP1, NMT1, VNN1

Column: 41598_2022_12610_MOESM2_ESM.xlsx-Supplementary_Table_S11-Unnamed_74
Caption: of patients in the BKT cohort are shown in Table 1 and Supplementary Table **S1**  Supplementary Tables
Genes (32): SIAH2, MTNR1B, NOL3, PSMB1, NOX1, CYP1B1, NF1, NFE2L2, DOCK8, TYROBP, HMGB2, CASP10, REST, ADORA2A, POU4F2, TRIM32, SFRP2, ANKRD1, G0S2, SLC46A2, TNFAIP3, RB1, HSPA1A, VPS35, HAVCR2, SNAI1, NOD1, COPS5, COLEC11, GRN, ELL3, TRADD

Column: 41598_2022_12610_MOESM2_ESM.xlsx-Supplementary_Table_S11-Unnamed_75
Caption: of patients in the BKT cohort are shown in Table 1 and Supplementary Table **S1**  Supplementary Tables
Genes (32): FAIM2, WNT5A, TNFRSF21, DLC1, GRIK2, NKX3-1, BCL2L12, PPARG, DAP, NOS3, RNF183, GPR37L1, ZC3H8, BBC3, HSPA1B, PSMB2, MAPK8, BAX, FZD3, PIM2, SFPQ, NAIP, TRADD, RIPK1, BMP4, SOD2, PAK2, AEN, USP17L24, HMOX1, BCL2L1, ADIPOQ

Column: 41598_2022_12610_MOESM2_ESM.xlsx-Supplementary_Table_S11-Unnamed_76
Caption: of patients in the BKT cohort are shown in Table 1 and Supplementary Table **S1**  Supplementary Tables
Genes (32): NACC2, DNAJA1, WFS1, DAPK1, NONO, DYRK2, CRADD, RIPK1, BMP5, KDM1A, MARCHF7, PSMB3, CHGA, GPD1, NDRG1, HIPK2, FIS1, CD33, PINK1, ZC3H12A, ICAM1, SRC, RAG1, PAGE4, NEFL, RYR2, FZD5, CIDEB, MFF, G0S2, NFKBID, PPP1R10

Column: 41598_2022_12610_MOESM2_ESM.xlsx-Supplementary_Table_S11-Unnamed_77
Caption: of patients in the BKT cohort are shown in Table 1 and Supplementary Table **S1**  Supplementary Tables
Genes (32): BAG5, NFATC4, FRMD8, GRIK5, OPA1, HSPA1A, RACK1, RNF34, IFI27, SNAI2, ZFP36, SERPINE1, PIP5KL1, TNFRSF12A, TAF9, GPER1, SORT1, BCL6, CRADD, TP63, DAPK3, AMBRA1, IL27RA, PSMB4, TNFSF10, SKIL, SOD1, HTRA2, PSMD10, PPP1R13B, HSH2D, CORO1A

Column: 41598_2022_12610_MOESM2_ESM.xlsx-Supplementary_Table_S11-Unnamed_78
Caption: of patients in the BKT cohort are shown in Table 1 and Supplementary Table **S1**  Supplementary Tables
Genes (30): GRIN1, SNAI2, SOD2, FADD, DAXX, IFNG, CREB1, PAK2, HAVCR2, SCG2, RPS6, HSPA1B, CDK5RAP3, NLRP2B, SRC, CCL2, SFN, P4HB, CD44, TIGAR, BAD, PDCD10, CD34, NGF, SIRT1, TMBIM6, TNFSF10, PIAS4, IRS2, SPPL2B

Column: 41598_2022_12610_MOESM2_ESM.xlsx-Supplementary_Table_S11-Unnamed_79
Caption: of patients in the BKT cohort are shown in Table 1 and Supplementary Table **S1**  Supplementary Tables
Genes (29): TPT1, TNFRSF12A, CD74, BRCA1, SNAI1, TNIP2, ATF2, CCL5, GPX1, BID, WDR35, IGF1, RRM2B, NR1H4, GRM4, RIPK1, CDSN, GPS2, HSPB1, PSMB5, FADD, STYXL1, TLR4, DBH, PTEN, TNFRSF10C, MAPK8IP2, NONO, SHARPIN

Column: 41598_2022_12610_MOESM2_ESM.xlsx-Supplementary_Table_S11-Unnamed_80
Caption: of patients in the BKT cohort are shown in Table 1 and Supplementary Table **S1**  Supplementary Tables
Genes (28): PYCARD, CRH, ECSCR, TP53, PARK7, BOK, VDAC2, YAP1, FAS, DAPK2, NTF3, GSK3A, TCF7L2, BCL10, ZC3HC1, RIPK2, TNFRSF10B, PRKN, CASP2, RGL2, CCL19, NDNF, HIPK2, ICAM1, DEDD2, WWOX, PSMB6, BAK1

Column: 41598_2022_12610_MOESM2_ESM.xlsx-Supplementary_Table_S11-Unnamed_81
Caption: of patients in the BKT cohort are shown in Table 1 and Supplementary Table **S1**  Supplementary Tables
Genes (28): CD3G, NANOS3, TSC1, WFS1, IL1A, GRINA, TNFRSF10A, BRCA1, PLAGL2, CRYBA1, CFDP1, WWOX, GSS, HIF1A, SFRP4, CCL21, COL18A1, MAP2K4, CASP3, PHB2, SGK3, DCC, NTF4, PRDX2, FIS1, PSMB7, FADD, CCAR2

Column: 41598_2022_12610_MOESM2_ESM.xlsx-Supplementary_Table_S11-Unnamed_82
Caption: of patients in the BKT cohort are shown in Table 1 and Supplementary Table **S1**  Supplementary Tables
Genes (28): IL1B, IGF1, PLAUR, PARP1, TERT, GSTP1, HMOX1, PSMB8, NTRK1, SFRP2, BAX, TXNDC12, OLFM1, SRSF6, CXCL12, AURKB, PF4, CAST, TXN, CASP6, CFLAR, CD2, CARD16, PYCARD, FXN, XBP1, BRCA2, DDIT3

Column: 41598_2022_12610_MOESM2_ESM.xlsx-Supplementary_Table_S11-Unnamed_83
Caption: of patients in the BKT cohort are shown in Table 1 and Supplementary Table **S1**  Supplementary Tables
Genes (27): CASP7, TAF9, ARHGEF2, PMAIP1, RNF157, LGALS16, NOD2, SPOP, CD27, MSH6, TGFBR1, FAS, BMP7, CDIP1, ACAA2, PSMB9, DDX3X, NDUFA13, CCK, APAF1, IL2, BCL2, NTRK2, SIX3, WNT1, PELI3, PTTG1IP

Column: 41598_2022_12610_MOESM2_ESM.xlsx-Supplementary_Table_S11-Unnamed_84
Caption: of patients in the BKT cohort are shown in Table 1 and Supplementary Table **S1**  Supplementary Tables
Genes (28): ATAD5, BMP4, PML, PSMB10, DDX5, VAV3, CDIP1, CASP8, CIDEA, THBS1, MAPKAPK2, TRIAP1, CCN2, AKR1C3, FYN, HAS2, TNF, BCL2L1, IL1A, FASLG, BNIP3, HIP1R, DEDD, HRAS, RNF112, BMPR2, NR4A2, FNIP1

Column: 41598_2022_12610_MOESM2_ESM.xlsx-Supplementary_Table_S11-Unnamed_85
Caption: of patients in the BKT cohort are shown in Table 1 and Supplementary Table **S1**  Supplementary Tables
Genes (29): CD14, IL20RA, HAX1, HSPA5, ADAM17, ADCYAP1, CTLA4, PSMC1, BOK, IL1B, NR4A3, BIRC2, IL6R, TNFRSF1A, RAPGEF2, UBQLN1, CFLAR, PIAS4, TNF, BAG3, PPP1CA, SOD2, IFI6, ELL3, AIFM1, PRKN, GSDME, BID, STK24

Column: 41598_2022_12610_MOESM2_ESM.xlsx-Supplementary_Table_S11-Unnamed_86
Caption: of patients in the BKT cohort are shown in Table 1 and Supplementary Table **S1**  Supplementary Tables
Genes (29): TNFAIP3, AGT, IL7, CTNNA1, TAF9B, GPNMB, AGAP2, NLRP12, BIK, PSMC2, DELE1, ERO1A, XIAP, MPV17L, SEPTIN4, CD74, FZD1, BIRC3, MADD, KRIT1, TNFRSF1B, FASLG, BCL2L12, BTK, CD86, PDPK1, PHIP, ZFP36L1, STK4

Column: 41598_2022_12610_MOESM2_ESM.xlsx-Supplementary_Table_S11-Unnamed_87
Caption: of patients in the BKT cohort are shown in Table 1 and Supplementary Table **S1**  Supplementary Tables
Genes (26): MOAP1, NME5, AGTR2, TRAF2, TNFRSF8, CASP8AP2, HSP90AB1, HDAC1, SEMA5A, SIX4, SGMS1, AIFM1, HSPA1A, PSMC3, TP53, IL12A, EIF2AK3, FAIM, STK3, MERTK, ADCYAP1R1, TCP1, CTNNB1, IL7, STYXL1, PPP1CA

Column: 41598_2022_12610_MOESM2_ESM.xlsx-Supplementary_Table_S11-Unnamed_88
Caption: of patients in the BKT cohort are shown in Table 1 and Supplementary Table **S1**  Supplementary Tables
Genes (26): CEACAM5, SIK1, ATG3, ING2, SYVN1, TP73, STK4, E2F1, INHBA, HIC1, PLAGL2, TWIST2, HSPA1B, EXOG, PIK3CA, TNFSF15, PSMC4, CD36, STK24, TP53, ARRB2, CD40, SCG2, ZNF385A, NRBP2, PPP2R1A

Column: 41598_2022_12610_MOESM2_ESM.xlsx-Supplementary_Table_S11-Unnamed_89
Caption: of patients in the BKT cohort are shown in Table 1 and Supplementary Table **S1**  Supplementary Tables
Genes (25): MC1R, YBX3, PSMC5, CTSD, INS, HIF1A, HIGD1A, RIPK1, CREB3, PPP2R1B, E2F2, APOE, PAX8, TPT1, CD40LG, AKAP12, ITGA6, RNF34, CASP8AP2, APOA1, WNT5A, PINK1, PIN1, RFFL, PLAUR

Column: 41598_2022_12610_MOESM2_ESM.xlsx-Supplementary_Table_S11-Unnamed_90
Caption: of patients in the BKT cohort are shown in Table 1 and Supplementary Table **S1**  Supplementary Tables
Genes (24): CASP8, CLU, ZSWIM2, XPA, MIF, NOC2L, APP, VNN1, PMAIP1, UNC13B, URI1, STRADB, AR, HYAL1, RETREG1, METTL21C, PDX1, ZC3H12A, BIRC7, FBXW7, BNIP3, TCF7L2, UBE2K, PSMC6

Column: 41598_2022_12610_MOESM2_ESM.xlsx-Supplementary_Table_S11-Unnamed_91
Caption: of patients in the BKT cohort are shown in Table 1 and Supplementary Table **S1**  Supplementary Tables
Genes (24): VNN1, TMEM109, SEMA4D, CLN3, MMP8, NR4A3, ITGAV, SOD2, TEK, EPHA2, PSMD1, MAPK7, CAMK2A, GATA1, IL20RA, ITPRIP, NOL3, HINT1, POU4F1, ITGA6, PPP3CC, APOB, CTSH, FASLG

Column: 41598_2022_12610_MOESM2_ESM.xlsx-Supplementary_Table_S11-Unnamed_92
Caption: of patients in the BKT cohort are shown in Table 1 and Supplementary Table **S1**  Supplementary Tables
Genes (24): NFATC4, DOCK8, MAP2K5, CEBPB, ICAM1, NOL3, PSMD2, SEPTIN4, FLCN, OXR1, ZNF622, AR, SCRT2, CAMK2D, BNIP3L, PPP3R1, GATA4, TERT, BAG6, CTSZ, JAK2, ILK, LRRK2, HMOX1

Column: 41598_2022_12610_MOESM2_ESM.xlsx-Supplementary_Table_S11-Unnamed_93
Caption: of patients in the BKT cohort are shown in Table 1 and Supplementary Table **S1**  Supplementary Tables
Genes (23): MYBBP1A, RRN3, PEA15, APAF1, IGBP1, PAK5, ISL1, RXFP2, PPT1, PSMD3, CREB3L1, NFKBIL1, TGFBR2, ATAD5, GPR37L1, CAPN2, CASP3, CTTN, ITGAV, BOK, KRT8, ANKRD2, DAB2IP

Column: 41598_2022_12610_MOESM2_ESM.xlsx-Supplementary_Table_S11-Unnamed_94
Caption: of patients in the BKT cohort are shown in Table 1 and Supplementary Table **S1**  Supplementary Tables
Genes (23): TRADD, IKBKB, HNRNPK, CCR5, ELL3, PTEN, CASP9, CYLD, PRKCD, TMEM161A, ITGA1, TFDP1, THBS1, PSMD4, CIB1, FAM162A, GFRAL, ARHGEF2, PAGE4, SLC30A10, RBM10, KRT18, ENO1

Column: 41598_2022_12610_MOESM2_ESM.xlsx-Supplementary_Table_S11-Unnamed_95
Caption: of patients in the BKT cohort are shown in Table 1 and Supplementary Table **S1**  Supplementary Tables
Genes (24): CCR7, USP47, CXCL8, ITGAM, HRAS, TFDP2, MAPK8, HYOU1, EP300, PSMD5, LGALS3, TIA1, CYP1B1, GFRAL, AMBRA1, COA8, BAG5, ZC3H8, CASP2, MAPK8IP1, BIRC6, ORM1, NUPR1, RIPK1

Column: 41598_2022_12610_MOESM2_ESM.xlsx-Supplementary_Table_S11-Unnamed_96
Caption: of patients in the BKT cohort are shown in Table 1 and Supplementary Table **S1**  Supplementary Tables
Genes (24): MELK, LCN2, SH3RF1, CFLAR, DNAJA1, TNFRSF9, PLK3, ATG7, FBXW7, BCL2L12, TP53, TNFSF10, AXL, BAG5, HIPK1, TNF, JAK2, AATF, ZNF746, LMNA, PSMD7, ORM2, MAPK9, NFKBID

Column: 41598_2022_12610_MOESM2_ESM.xlsx-Supplementary_Table_S11-Unnamed_97
Caption: of patients in the BKT cohort are shown in Table 1 and Supplementary Table **S1**  Supplementary Tables
Genes (22): TNFAIP3, CASP9, DAP, HSH2D, TP53BP2, PTPRC, CD44, LGALS3, UBD, HSPB6, MYOCD, EPO, ILK, HSPA1A, GDNF, PRKCG, JUN, SELENOS, FADD, CLEC4A, PSMD8, TRIM39

Column: 41598_2022_12610_MOESM2_ESM.xlsx-Supplementary_Table_S11-Unnamed_98
Caption: of patients in the BKT cohort are shown in Table 1 and Supplementary Table **S1**  Supplementary Tables
Genes (22): NOX1, CNTF, HAND2, HERPUD1, DAPK1, RAF1, ANP32B, IRS2, TNFRSF10B, USP17L24, FOXP3, KCNB1, PRKCI, MAPK7, JAK2, MFF, HSPB1, TP73, ERBB3, DYRK2, LMNA, PSMD9

Column: 41598_2022_12610_MOESM2_ESM.xlsx-Supplementary_Table_S11-Unnamed_99
Caption: of patients in the BKT cohort are shown in Table 1 and Supplementary Table **S1**  Supplementary Tables
Genes (22): BCL2, RIPK1, DAPK3, IFI16, BAD, FBH1, TNFRSF10A, PSMD10, LTBR, UBE2J1, LGMN, CNTFR, CD74, AKT1, DRAXIN, KARS1, BBC3, LAMTOR5, BAG3, WFS1, ACKR3, YWHAB

Column: 41598_2022_12610_MOESM2_ESM.xlsx-Supplementary_Table_S11-Unnamed_100
Caption: of patients in the BKT cohort are shown in Table 1 and Supplementary Table **S1**  Supplementary Tables
Genes (20): DAXX, COL2A1, CIDEB, ARL6IP5, IL23A, EYA4, MAEL, KCNJ11, PSMD11, FADD, PSEN1, NRP1, ING2, KRAS, BAD, PTEN, YWHAE, RELA, MFN2, ZFP36

Column: 41598_2022_12610_MOESM2_ESM.xlsx-Supplementary_Table_S11-Unnamed_101
Caption: of patients in the BKT cohort are shown in Table 1 and Supplementary Table **S1**  Supplementary Tables
Genes (19): KRT8, PTGS2, ERCC6, AGR2, YWHAG, CFLAR, TP63, WDR35, RET, DEDD2, VSTM2L, RHOA, PSMD12, SCG2, PRELID1, BARHL1, GHRL, INS, BCL10

Column: 41598_2022_12610_MOESM2_ESM.xlsx-Supplementary_Table_S11-Unnamed_102
Caption: of patients in the BKT cohort are shown in Table 1 and Supplementary Table **S1**  Supplementary Tables
Genes (20): PF4, PTPN1, GADD45A, PTPN2, PTPRZ1, HTATIP2, SMAD3, YWHAH, PSMD13, KRT18, NOL3, BCL2L1, TNIP2, CHMP4B, DNAJA3, GFRAL, ERN1, GCLC, CD44, PDX1

Column: 41598_2022_12610_MOESM2_ESM.xlsx-Supplementary_Table_S11-Unnamed_103
Caption: of patients in the BKT cohort are shown in Table 1 and Supplementary Table **S1**  Supplementary Tables
Genes (21): IKBKE, SPTLC1, RPS6KB1, ACVR1, GCLM, OSR1, PIK3R1, ITPR1, PSME1, PTPN2, AFF3, DDIT3, BAK1, YWHAZ, NDNF, MAL, LIG4, ARRB2, CD3G, BAX, EYA1

Column: 41598_2022_12610_MOESM2_ESM.xlsx-Supplementary_Table_S11-Unnamed_104
Caption: of patients in the BKT cohort are shown in Table 1 and Supplementary Table **S1**  Supplementary Tables
Genes (21): LCN2, SNX6, MCL1, MAGEA3, HTRA2, EYA2, AURKB, PTPRC, BID, ZNF205, ARHGEF2, COMP, JAK2, CCAR2, DDX3X, COL18A1, ACP5, PSME2, LRP1, CD74, RBCK1

Column: 41598_2022_12610_MOESM2_ESM.xlsx-Supplementary_Table_S11-Unnamed_105
Caption: of patients in the BKT cohort are shown in Table 1 and Supplementary Table **S1**  Supplementary Tables
Genes (18): KITLG, LCK, CAST, GNAI2, PTPN2, CD200R1, CX3CL1, EYA3, TLR9, CD27, MAZ, RB1CC1, STAMBP, RASA1, LIMS1, BAX, TLE5, GGCT

Column: 41598_2022_12610_MOESM2_ESM.xlsx-Supplementary_Table_S11-Unnamed_106
Caption: of patients in the BKT cohort are shown in Table 1 and Supplementary Table **S1**  Supplementary Tables
Genes (16): RAD9A, DFFA, GNAI3, MUL1, RELA, LTA, ATF3, TMBIM1, MCL1, ERRFI1, UNC5B, FNIP1, IL31RA, BCL2, SPOP, IVNS1ABP

Column: 41598_2022_12610_MOESM2_ESM.xlsx-Supplementary_Table_S11-Unnamed_107
Caption: of patients in the BKT cohort are shown in Table 1 and Supplementary Table **S1**  Supplementary Tables
Genes (16): TXNIP, SFN, RAPGEF2, AKR1C3, EDA2R, TREM2, RTL10, SFRP1, NF1, GSDME, RTKN2, MDM2, ADORA1, BCL2, LTB, BCL2L1

Column: 41598_2022_12610_MOESM2_ESM.xlsx-Supplementary_Table_S11-Unnamed_108
Caption: of patients in the BKT cohort are shown in Table 1 and Supplementary Table **S1**  Supplementary Tables
Genes (17): TMEM102, BCL2L1, DDIAS, LTBR, POMC, ROCK1, CAMK2A, NGF, SFRP2, PDPN, MIF, ADORA2A, CD74, DHODH, RET, TNFRSF17, CFLAR

Column: 41598_2022_12610_MOESM2_ESM.xlsx-Supplementary_Table_S11-Unnamed_109
Caption: of patients in the BKT cohort are shown in Table 1 and Supplementary Table **S1**  Supplementary Tables
Genes (15): STAT1, GPER1, LEFTY1, MMP9, FGA, BCL2L1, SASH3, FZD9, SIAH2, BCL2L2, NOS3, KRIT1, BDNF, NQO1, NCOA7

Column: 41598_2022_12610_MOESM2_ESM.xlsx-Supplementary_Table_S11-Unnamed_110
Caption: of patients in the BKT cohort are shown in Table 1 and Supplementary Table **S1**  Supplementary Tables
Genes (15): DNM2, DEPTOR, FGB, GNA13, CCL2, SEMA5A, TBC1D23, RPL11, PLA2G6, SYK, MNT, PACRG, P2RX7, ARRB1, GPX1

Column: 41598_2022_12610_MOESM2_ESM.xlsx-Supplementary_Table_S11-Unnamed_111
Caption: of patients in the BKT cohort are shown in Table 1 and Supplementary Table **S1**  Supplementary Tables
Genes (15): DNMT3A, ARRB2, SKIL, CX3CL1, AXL, RPL26, PNMA2, CASP8, TMEM14A, FGF10, MUC1, ADAM17, CLDN7, CD40, G0S2

Column: 41598_2022_12610_MOESM2_ESM.xlsx-Supplementary_Table_S11-Unnamed_112
Caption: of patients in the BKT cohort are shown in Table 1 and Supplementary Table **S1**  Supplementary Tables
Genes (15): GRINA, TMSB4X, RPS3, SELENOS, SERPINE1, CD40LG, MAGEA3, FGFR1, MAP2K4, MAG, COA8, NDUFS3, AGT, NKX2-6, BMP4

Column: 41598_2022_12610_MOESM2_ESM.xlsx-Supplementary_Table_S11-Unnamed_113
Caption: of patients in the BKT cohort are shown in Table 1 and Supplementary Table **S1**  Supplementary Tables
Genes (15): BMP5, CFL1, FGFR3, RPS7, SET, CREB1, AIFM2, NFE2L2, DUSP1, MAX, PAK2, AZU1, MCL1, TNF, PYCARD

Column: 41598_2022_12610_MOESM2_ESM.xlsx-Supplementary_Table_S11-Unnamed_114
Caption: of patients in the BKT cohort are shown in Table 1 and Supplementary Table **S1**  Supplementary Tables
Genes (16): PSEN1, YME1L1, FGG, NDUFA13, DUSP6, S100A8, ITSN1, SLC25A5, CRH, MDM2, NONO, TNFAIP3, TP63, BMPR1B, MCL1, BDKRB2

Column: 41598_2022_12610_MOESM2_ESM.xlsx-Supplementary_Table_S11-Unnamed_115
Caption: of patients in the BKT cohort are shown in Table 1 and Supplementary Table **S1**  Supplementary Tables
Genes (16): AGTR2, HRK, NOS3, S100A8, DDX47, CRYAA, FHIT, NMNAT1, S100A9, CTSC, MDK, SNAI2, MAP3K5, PDIA3, TNFRSF1A, SPHK2

Column: 41598_2022_12610_MOESM2_ESM.xlsx-Supplementary_Table_S11-Unnamed_116
Caption: of patients in the BKT cohort are shown in Table 1 and Supplementary Table **S1**  Supplementary Tables
Genes (16): MIF, E2F1, CHL1, GSK3A, SP100, TNFRSF12A, S100A9, SNW1, NR4A2, TNFRSF1B, TNFSF10, PTAFR, BID, SIX1, MECP2, CRYAB

Column: 41598_2022_12610_MOESM2_ESM.xlsx-Supplementary_Table_S11-Unnamed_117
Caption: of patients in the BKT cohort are shown in Table 1 and Supplementary Table **S1**  Supplementary Tables
Genes (15): NES, MLH1, CCK, TRIM32, ZC3HC1, OPA1, SRC, E2F3, CSF1, PINK1, GSK3B, BID, BIK, TRAF1, MEF2C

Column: 41598_2022_12610_MOESM2_ESM.xlsx-Supplementary_Table_S11-Unnamed_118
Caption: of patients in the BKT cohort are shown in Table 1 and Supplementary Table **S1**  Supplementary Tables
Genes (17): MMP9, CSF1R, RHOT2, MOAP1, MAVS, FAIM2, BRCA1, RRM2B, PLK2, GSN, PDPK1, ASCL1, ECT2, CCL3L3, TRAF2, CXCL12, SNCB

Column: 41598_2022_12610_MOESM2_ESM.xlsx-Supplementary_Table_S11-Unnamed_119
Caption: of patients in the BKT cohort are shown in Table 1 and Supplementary Table **S1**  Supplementary Tables
Genes (17): MAP3K5, NOL3, WWOX, MSH2, SERPINE1, GSTP1, ZMYND11, SNCA, TRAF3, PTPN6, CSF2, MAP3K11, LPAR1, STK3, SFPQ, FIGNL1, KDM1A

Column: 41598_2022_12610_MOESM2_ESM.xlsx-Supplementary_Table_S11-Unnamed_120
Caption: of patients in the BKT cohort are shown in Table 1 and Supplementary Table **S1**  Supplementary Tables
Genes (17): EEF1A2, CITED1, HIP1R, CSF3, SFPQ, ZNF268, TNFSF4, PTPN11, ASAH1, SOD1, MSX1, PF4, SFRP1, UBQLN1, PPP1R13B, STK4, PRKN

Column: 41598_2022_12610_MOESM2_ESM.xlsx-Supplementary_Table_S11-Unnamed_121
Caption: of patients in the BKT cohort are shown in Table 1 and Supplementary Table **S1**  Supplementary Tables
Genes (17): FRS2, CSNK2A1, SIAH1, PAM16, BMF, MUC1, SOD2, MSH2, TNFRSF4, GZMB, RRP8, ASS1, EFNB2, STX4, SFRP2, PIK3R1, PTPRC

Column: 41598_2022_12610_MOESM2_ESM.xlsx-Supplementary_Table_S11-Unnamed_122
Caption: of patients in the BKT cohort are shown in Table 1 and Supplementary Table **S1**  Supplementary Tables
Genes (17): PMAIP1, SKIL, TCF7L2, BOK, EGR1, MYOD1, STPG1, SIAH1, TXNDC12, CSNK2A2, ATF4, MT1F, CARD14, HTT, PTPRJ, LILRB1, SIRT1

Column: 41598_2022_12610_MOESM2_ESM.xlsx-Supplementary_Table_S11-Unnamed_123
Caption: of patients in the BKT cohort are shown in Table 1 and Supplementary Table **S1**  Supplementary Tables
Genes (17): MYOG, MARCHF7, PML, PINK1, CACTIN, MT3, MAPK8IP2, PRDX2, STAR, HDAC1, NDUFA13, ACTN4, PPARGC1A, PDCD5, NKX2-5, NBN, EIF2S1

Column: 41598_2022_12610_MOESM2_ESM.xlsx-Supplementary_Table_S11-Unnamed_124
Caption: of patients in the BKT cohort are shown in Table 1 and Supplementary Table **S1**  Supplementary Tables
Genes (17): MALT1, TERT, PM20D1, NCK1, BMPR1B, HGF, TRIAP1, SKIL, TIMM50, CASP14, SELENOK, STXBP1, PPP1CA, MTNR1B, NFE2L2, SHARPIN, ANO6

Column: 41598_2022_12610_MOESM2_ESM.xlsx-Supplementary_Table_S11-Unnamed_125
Caption: of patients in the BKT cohort are shown in Table 1 and Supplementary Table **S1**  Supplementary Tables
Genes (17): RARA, HIF1A, TGFBR1, CASP1, EIF4G1, ATM, TERT, NFKB1, DAPK2, ATP5IF1, BNIP3, ZC3HC1, PINK1, GADD45G, PHIP, CCN2, MYB

Column: 41598_2022_12610_MOESM2_ESM.xlsx-Supplementary_Table_S11-Unnamed_126
Caption: of patients in the BKT cohort are shown in Table 1 and Supplementary Table **S1**  Supplementary Tables
Genes (16): TRIM27, PHLDA3, SNAI2, NFKBIA, CTH, NDUFS3, TAF9B, FAIM, SOD1, ELK1, THBS1, RNPS1, MYBL2, HMGB2, TFAP2B, PLVAP

Column: 41598_2022_12610_MOESM2_ESM.xlsx-Supplementary_Table_S11-Unnamed_127
Caption: of patients in the BKT cohort are shown in Table 1 and Supplementary Table **S1**  Supplementary Tables
Genes (16): BCL3, TGFB3, BOK, NAIP, TIMP3, FLCN, PPP2R1A, CTNNA1, LY96, PRDX3, PF4, CCDC3, HMOX1, NFATC4, SNAI1, NKX3-1

Column: 41598_2022_12610_MOESM2_ESM.xlsx-Supplementary_Table_S11-Unnamed_128
Caption: of patients in the BKT cohort are shown in Table 1 and Supplementary Table **S1**  Supplementary Tables
Genes (16): CTNNB1, PLAUR, ENDOG, PPP1R15A, SOD1, NFE2L2, ATF4, CCL3, TNF, APAF1, C5AR1, TNFRSF11B, CASP4, STK3, PPP2R1B, GPR75
